Gene lists read by software from the paper's tables and supplementary files (Rummagene). Names were converted to human gene symbols, whatever the organism studied; row order is not kept.

Genes (10): MAPK8 MAPK10 KRAS GNAI1 BRAF CALM2 PLCB3 RHOA ARAF ADCY6
Column: ijo-52-05-1415.nxml--Gene_symbol
Caption: 6 (ADCY6). Among these ten genes, GNAI1 was upregulated, and the others were downregulated (**Table III**)  Ten key genes identified by global signal transduction network analysisKRASBRAFCALM2ARAFRHOAMAPK8PLCB3MAPK10GNAI1ADCY6

Paper: PMC5873870
